Paper: PMC11257107
Gene lists read by software from the paper's tables and supplementary files (Rummagene). Names were converted to human gene symbols, whatever the organism studied; row order is not kept.

Column: whr.2024.0010.nxml-Table_1-Gene
Genes (8): NR3C1 BRSK2 FKBP5 BDNF ADCYAP1 DRD2 CLPX IGF2
